Source: Rummagene, which extracts columns of genes from supplementary tables. Genes are given as human symbols even where the study used another organism, and not in the table's order.

Genes (27): SBDS, U2AF1, DNAJC21, METTL14, RBM25, CLK3, ADAR, ZRSR2, ZFP36L2, ELAVL1, METTL3, RBFOX2, ALKBH5, RBM15, YTHDC1, FTO, PUS7, FBL, DDX41, YTHDF2, SF3B1, SRSF2, MSI2, IGF2BP3, IGF2BP1, RBM39, RBM17
Column: HEM3-8-e116.nxml-Table_1-RBP

Paper: PMC11339706
